Paper: PMC7781082
Gene lists read by software from the paper's tables and supplementary files (Rummagene). Names were converted to human gene symbols, whatever the organism studied; row order is not kept.

Column: v1.xml-Table_2-Gene_Symbol
Genes (78): ACTL9, ALPP, ANK2, BEST3, BTBD3, C1QTNF5, CAPSL, CBFA2T3, CCDC47, CCDC81, CCR6, CDH11, CDK14, CHAD, CHP2, CLMP, COPA, CPA6, CRH, CSF2, CTSG, DSC1, FAM110A, FCER2, FCN1, FPR1, GJD4, HMGN1, HSPB3, IFNG, INAVA, INPP4B, IRGC, ISG20, KCNG3, KCNK18, KLC3, KMO, LVRN, LYPD6, MALL, MPV17L, MST1, MSX1, NPTX2, NR2E1, OPRK1, P2RY13, PADI4, PCDHA13, PLCB2, PXDN, RAB36, RBMXL2, RPS6KC1, RUNX3, SACK1F, SGCA, SLC12A5, SLC4A4, SLC6A18, SLC6A7, SOX6, SSH3, SSTR4, STARD6, TAP1, THRB, TLR9, TRIM22, TRIM48, UBE2H, ULK2, WT1, ZBED2, ZNF236, ZNF385D, ZPBP2
